Paper: PMC11097527
Gene lists read by software from the paper's tables and supplementary files (Rummagene). Names were converted to human gene symbols, whatever the organism studied; row order is not kept.

Column: 13065_2024_Article_1200.nxml-Table_1-Unnamed_0
Genes (6): ATP5PF, F2, F3, F5, F7, F8
